Paper: PMC8690403
Gene lists read by software from the paper's tables and supplementary files (Rummagene). Names were converted to human gene symbols, whatever the organism studied; row order is not kept.

Column: 13048_2021_934_MOESM1_ESM.docx-0-gene_name
Caption: upregulated and downregulated DEGs for each treatment are available in supplemental data (Supplemental Table **S1**)  Additional file 1: Supplemental Table S1. List of the first 100 upregulated DEGs in High fat + insulin (HFIns) treatment. Supplemental Table S2. List of the first 100 downregulated DEGs in High fat + insulin (HFIns) treatment. Supplemental Table S3. List of the first 100 upregulated DEGs in High fat (HF) treatment. Supplemental Table S4. List of the first 100 downregulated DEGs in High fat (HF) treatment. Supplemental Table S5. List of the first 100 upregulated DEGs in Insulin (INS) treatment. Supplemental Table S6. List of the first 100 downregulated DEGs in Insulin (INS) treatment. Supplemental Table S7. Complete list of significant (p-value ≤ 0,05) enriched canonical pathways of the differentially expressed genes using Ingenuity Pathway Analysis (IPA) software for insulin (INS) treatment. Supplemental Table S8. Complete list of significant (p-value ≤ 0,05) enriched canonical pathways of the differentially expressed genes using Ingenuity Pathway Analysis (IPA) software for high fat (HF) treatment. Supplemental Table S9. Complete list of significant (p-value ≤ 0,05) enriched canonical pathways of the differentially expressed genes using Ingenuity Pathway Analysis (IPA) software for high fat + insulin (HFIns) treatment. Supplemental Table S10. List of most significant upstream regulators in Insulin (INS) treatment (p-value of overlap ≤ 0,05). Supplemental Table S11. List of most significant upstream regulators in High fat (HF) treatment (p-value of overlap ≤ 0,05). Supplemental Table S12. List of most significant upstream regulators in High fat + insulin (HFIns) treatment (p-value of overlap ≤ 0,05)
Genes (93): ABCF1 ACTR2 AMACR ANO6 ARID4A BACH2 BAZ2A BIN1 BTN3A2 C1QTNF3 CD276 CD46 CDC25A CDC42BPA CEP128 CEP162 CRNKL1 CRYZ CTTN CYP2U1 DDAH2 DDHD1 DGKD DIAPH2 DZIP1 ENDOV ERMN FASTKD4 FILIP1L FIRRM GALC GOLGA8A HDAC6 HEXIM2 HSPA8 KIF14 LATS1 LGR5 LMNB1 LYPLA1 MCRS1 MGRN1 MIA2 MIER3 MLH1 MTRR MYH7B NEDD1 NELFE NFIB NGLY1 NR2C1 OCLN OSBPL3 P3H2 PALM2AKAP2 PAM PCDHA11 PHRF1 PIK3C2B PLEKHG3 POLA1 POLE2 PRPF38B PTPA PUS3 RAPGEF1 RC3H1 RERG RGS3 RPS6KB1 SEC24D SGK3 SLC23A2 SMPD3 SOCS4 STAG1 STX5 TAF15 TCOF1 TMBIM1 TRAK1 UBE2V1 VEGFA VEPH1 VPS36 WDR44 ZBTB22 ZFYVE1 ZMIZ1 ZNF30 ZNF419 ZNF566

Column: 13048_2021_934_MOESM1_ESM.docx-2-gene_name
Genes (98): ACACA ACTR3C AGAP5 AP4E1 ARHGAP12 ARID3B ATP13A1 ATP6V0A1 BMAL1 BTBD3 BZW2 CAMSAP2 CARD8 CERS1 CHD2 CLDND1 CLN8 CPT1B CRMP1 CYB561 DAPK1 DDX31 DEAF1 DGLUCY DTX2 DXO ECT2 ERBB4 EVL FBXL15 FERMT1 FTO FYN GAB2 GDF1 GLI1 ICA1 IRF3 ITPKB KIAA0232 KIF14 KIF21A LASP1 LRRC8B LTN1 MARK2 MCRS1 MIA2 MIER1 MTARC2 MTERF4 MTRF1L NEK2 NHLRC3 OLFML2A PAAF1 PAM PISD PITPNC1 PML PRDM10 PRXL2A PTDSS2 RAPGEF1 RBPJ RCAN1 RDH10 RFXANK SART3 SCAMP5 SEMA3F SFI1 SH3BP4 SLC39A10 SLC43A1 SMG7 SP110 SRPK2 ST6GAL1 STK17B STX16 SYTL5 TAB3 TBCK TJP2 TMCO6 TMEM143 TMEM237 UCHL5 WDR46 WDR81 WNT5B YY1AP1 ZC3H11A ZEB1 ZFAT ZNF18 ZNF439

Column: 13048_2021_934_MOESM1_ESM.docx-3-gene_name
Genes (98): AAAS ACADVL ACAP3 ACIN1 ACY1 AKAP12 AKNA AKT3 ANGEL2 ANTXR1 APAF1 ARFGAP1 ARID1B ARMC10 C2CD2 C4A CCDC112 CELF2 CEP162 CNTRL COMMD10 CPEB4 CPNE2 CSRNP3 DDX27 DDX6 DENND2A E2F5 EARS2 EIF4A1 EIF4G1 EPS8L2 FAM222B GK GMPR2 GNL1 GRAMD4 GSDME HMGB3 HNRNPK IL11RA KAT14 KIAA0586 KIF27 LAMA4 LATS1 LDB3 LDLRAD3 LNPK LONP1 LRP8 LRRC32 LSR MAGED4 MAMLD1 MBNL1 MID1 MLST8 NAA60 NAPB NDRG1 NF1 NR1H3 PARP8 PCDH18 PCDH9 PELP1 PGRMC2 PPIP5K1 PRIMPOL PSME3IP1 PTPN2 RBM33 RC3H1 RPS6KA2 RSRP1 SERPINA5 SGK3 SH3BP2 SLC26A11 SLC6A9 SMG6 SOCS4 SPOCK3 SSBP1 STEAP2 SYNE2 TBC1D2 TDRD3 USP21 USP28 USP36 ZBTB22 ZMYND8 ZNF473 ZNF569 ZNF630 ZNF654

Column: 13048_2021_934_MOESM1_ESM.docx-4-gene_name
Genes (100): ACTR3C AGAP5 AMT AOPEP AP1B1 AP4E1 APC2 ARHGAP12 ARID3B ATP13A1 ATP2B4 ATP6V0A1 ATRIP ATXN7 C2CD3 CARD8 CDC42SE2 CEP152 CERS1 CHD2 CLDND1 CLN8 COL4A6 COQ8A DAPK1 DDX31 DOC2A DRAM2 DYSF ECHDC1 ECT2 EIF2S1 FUT8 GDF1 GTF3C3 HYAL2 KDM6A KIAA0232 KIF1B LASP1 LIPH LRRC7 MARK2 MCRS1 MTERF4 MTMR3 NFATC2IP NHLRC3 NRF1 OGDH PIK3R3 PISD PITPNC1 PRDM1 PRDM10 PRKAR1B PROM1 PRXL2A PYGL RNF145 RNF38 SART3 SCN9A SCYL3 SEMA3F SEPTIN6 SFI1 SGCE SLC22A17 SLC38A6 SLC39A10 SLC67A1 SNX27 SP110 STARD13 STAU2 STK17B SYTL5 TAB3 TAP1 TBCK TMEM185A TMEM237 TRIM25 TSPOAP1 TTC7A UHRF1 VPS35L WDR81 ZBTB17 ZC3H11A ZEB1 ZFX ZMAT1 ZMYND11 ZNF18 ZNF23 ZNF439 ZNF45 ZSWIM9

Column: 13048_2021_934_MOESM1_ESM.docx-9-INSULIN_TREATMENT
Genes (97): ACTA2 AKT1 ANLN APEX1 APOE APP AR BCAS2 BCL6B BRD2 CCR2 CDX2 CNOT7 CSF1 DDB1 DNAJA3 E2F6 E2F7 E2F8 EGFR EHMT2 EIF4G1 ERBB2 ERG ESR1 ESR2 ETS1 FANCC FBXW7 FOXP1 GATA4 GIT1 HAND2 HCAR1 HNRNPA2B1 ID2 IDH1 IL17D IL2 IRS2 ISG15 KAT5 KMT2A KMT2D MAPK1 MAPK3 MCM7 MGAT5 MMP14 MYOCD NAA30 NCOA3 NFIL3 NFYA NMNAT1 NR2F2 NR3C1 NR3C2 OTUB1 PDGFB PELP1 PHF8 POU5F1 PPARG PRDM5 PTEN PTGER2 PURA RABL6 RET RNF31 SF3B1 SLC29A1 SMAD4 SMYD2 SNRNP70 SRF SRSF1 SRSF5 SUZ12 TBX5 TCF4 TCF7L2 TENM1 TIMP3 TLR3 TNF TNFRSF11A TNFSF11 TOPBP1 TP53 TRPV2 TSPYL5 USP18 USP7 YAP1 ZNF282

Column: 13048_2021_934_MOESM1_ESM.docx-11-HIGH_FAT_INSULIN
Genes (69): ADORA3 AHI1 ATF6 BRD2 BRD7 CCNA1 CNOT7 CREBBP DLX4 E2F7 E2F8 ERG ESR1 ESRRG FANCC FBLN2 FBXW7 FGF8 GPER1 HCAR1 HDAC1 HDAC10 HDAC9 HNF4A HNRNPA2B1 IFNG IRS2 ISG15 JARID2 KMT2D LIPG MAPK1 NFKB1 NFYA NKX2-3 NR3C1 NUPR1 OSM PIK3CA PIM2 PRAME PRDM1 PRDM5 PRKCI PTH RABL6 RARA RBCK1 RNF31 RUNX1 SF3B1 SFN SIRT1 SMARCA4 SOX9 SP1 SPI1 SRF SRSF5 TCF4 TGFBR2 TP53 TPM3 TRIM28 TXN USP7 YAP1 ZBTB17 ZNF24
